Paper: PMC9133008
Source: Rummagene, which extracts columns of genes from supplementary tables. Genes are given as human symbols even where the study used another organism, and not in the table's order.

Column: NIHMS1777241-supplement-Supplementary_Tables.xlsx-22-Unnamed_1; NIHMS1777241-supplement-Supplementary_Tables.xlsx-22-Unnamed_2
Caption: (β) obtained from elastic net regression. Sample sizes for each feature are provided in **Supplementary Table 1**
Genes (20): BLTP1 BPTF FAM120A FBXL17 GPM6A HSPA9 IGSF9B INSYN1 IPO9 LAMC3 LRFN5 MAD1L1 MAPT NCAM1 PCDHA1 SOX6 TCF4 TMEM106B VRK2 ZBTB20

Column: NIHMS1777241-supplement-Supplementary_Tables.xlsx-22-Unnamed_9
Caption: (β) obtained from elastic net regression. Sample sizes for each feature are provided in **Supplementary Table 1**
Genes (21): BLTP1 BPTF FAM120A FBXL17 FNDC3A GPM6A HSPA9 IGSF9B INSYN1 IPO9 LAMC3 LRFN5 MAD1L1 MAPT NCAM1 PCDHA1 SOX6 TCF4 TMEM106B VRK2 ZBTB20
